Gene lists read by software from the paper's tables and supplementary files (Rummagene). Names were converted to human gene symbols, whatever the organism studied; row order is not kept.

Genes (8): TYK2, DOCK8, IL17RA, AIRE, STAT3, STAT1, CARD9, IL17F
Column: v1.xml-Table_1-Affected_gene

Genes (8): IL10, NLRP3, IL4, IL12B, MBL2, TLR3, DEFB1, TLR1
Column: v1.xml-Table_2-Affected_gene

Paper: PMC5826648
